Paper: PMC8091749
Source: Rummagene, which extracts columns of genes from supplementary tables. Genes are given as human symbols even where the study used another organism, and not in the table's order.

Column: 12920_2021_967_MOESM2_ESM.txt--Gene
Caption: Additional file 2. Proteomic data
Genes (31): AKT2 BCL2 PDCD1 BID TSC1 CASP3 MAPK1 TSC2 AXL CTLA4 NAPSA RPS6KB1 TP63 AKT1 ETS1 NOTCH1 RICTOR KEAP1 MTOR MACC1 MSH2 GATA3 AKT3 BAP1 PARK7 FASN XRCC5 BAX SQSTM1 PXN ERBB3
